Paper: PMC5101133
Source: Rummagene, which extracts columns of genes from supplementary tables. Genes are given as human symbols even where the study used another organism, and not in the table's order.

Column: NIHMS813406-supplement-3.xlsx-KO_Strains-Human_homolog_s
Caption: **Supplementary Table 1**
Genes (110): ABHD11, ABHD4, ACO2, ADCK2, AFG1L, AFG3L2, APOO, ATG5, ATP5F1A, ATP5F1B, ATP5F1C, ATPAF2, BLTP2, BOLA2, BOLA3, CHCHD1, CHCHD5, CHCHD7, COQ2, COQ3, COQ4, COQ5, COQ6, COQ7, COQ8A, COQ9, COX10, CYP26A1, DLST, DNM1L, EMC1, EMC2, EMC3, EMC4, EMC6, ETFA, ETFB, ETFDH, FAHD1, FGGY, FIS1, GFM1, GFM2, GLRX5, HDDC2, HDHD5, HSPA9, HTATIP2, IDH3A, KMO, LETM1, LIPT2, LYRM7, MINPP1, MIPEP, MMGT1, MPC1, MPC2, MPV17, MRPL27, MTOR, NAGS, NAPEPLD, NAXE, NDUFA9, NIF3L1, OGDH, OLA1, OPA1, PAPSS2, PDP2, PHB1, PHB2, PLA2G4F, PLSCR3, PPTC7, PTRH1, RCBTB2, RMND1, SC5D, SCO1, SDHA, SDHAF4, SDS, SELENOO, SFXN5, SLC16A12, SLC25A1, SLC25A10, SLC25A16, SLC25A21, SLC25A29, SLC25A38, SLC43A3, SMPD2, SOD2, SURF1, THEM4, TIMM13, TIMM8A, TMEM205, TOMM70, TRIAP1, TSTD1, TTC39C, UQCRB, UQCRFS1, VPS39, XPNPEP3, YME1L1
